Source: Rummagene, which extracts columns of genes from supplementary tables. Genes are given as human symbols even where the study used another organism, and not in the table's order.

Genes (61): MYD88, ALK, DDR2, NF1, CDKN2A, CDKN1B, CTNNB1, MDM2, FCGR1A, ERBB3, SOCS1, CSF1R, NOTCH1, IDH1, BRD4, ERBB4, HGF, NOTCH2, AR, ERBB2, FGFR3, MAP2K1, FOXP1, TSC2, MTOR, NTRK1, KRAS, PDGFRA, KIT, MAP2K4, JAK3, BCL2, ATR, IGF2, KMT2A, FGFR2, MGMT, BRAF, CBL, BRCA1, FGFR1, MET, PIK3CA, BRCA2, ATM, FOXL2, PTCH1, NOTCH3, MITF, PIK3R2, APC, FLT3, TSC1, DNMT3A, NFKB2, ROS1, SH2B3, SMO, ESR1, LRP1B, RB1
Column: 41598_2020_80242_MOESM1_ESM.docx-1-Gene
Caption: The 48 tumor and **2**  Supplementary Information

Genes (38): LRP1B, IL7R, NTRK1, AR, ERBB2, BRCA1, KMT2A, MTOR, FOXP1, ATM, JAK3, KRAS, CSF3R, ROS1, BRCA2, ESR1, NOTCH2, CSF1R, FLT3, NRAS, PALB2, NOTCH3, TSC2, SMO, AKT1, EPHA2, MET, MAP2K2, PDGFRA, ATR, NF1, MGMT, BRD4, ERBB3, RB1, NOTCH1, PTCH1, APC
Column: 41598_2020_80242_MOESM1_ESM.docx-2-Gene
Caption: The 48 tumor and **2**  Supplementary Information

Genes (8): KRAS, BRCA1, BRAF, IDH1, ERBB2, CDKN2A, NF1, PIK3CA
Column: 41598_2020_Article_80242.nxml--Gene
Caption: Table **3**  Level of clinical and preclinical evidence for treatment of specific actionable mutations, identified by OncoKB in the 27 ITACsPIK3CA2ABRCA1IDH1ERBB23ABRAFKRAS4R1CDKN2ANF1

Paper: PMC7838394
